Paper: PMC5148111
Source: Rummagene, which extracts columns of genes from supplementary tables. Genes are given as human symbols even where the study used another organism, and not in the table's order.

Column: pone.0168161.s005.xlsx-Sheet1-Unnamed_1
Caption: 0.0001 were identified using two-way ANOVA (S4 Table). All RIF scores are provided in **S5 Table**  The results of RIF1 and RIF2 z-scores.(XLSX)  Click here for additional data file
Genes (1880): ABCB10, ABCG2, ABL1, ABLIM1, ABLIM3, ABT1, ACADS, ACE, ACO1, ACTB, ACTL6A, ACVR1, ACVR1B, ACVR2A, ACVR2B, ADAM8, ADAMTS1, ADGRL4, ADIPOQ, ADIPOR2, ADNP, ADNP2, ADRA2A, ADRB2, AEBP1, AEBP2, AFAP1L2, AFDN, AFF1, AFF2, AFF3, AFF4, AGER, AGO2, AGO4, AHR, AHSP, AIFM1, AKAP13, AKAP7, AKT2, AKT3, ALDH2, ALYREF, AMFR, AMH, ANAPC13, ANG, ANGPTL1, ANGPTL2, ANKRD1, ANKRD49, ANKZF1, ANP32A, ANXA3, ANXA4, APBB1IP, APBB2, APC, APOBEC3F, APOBEC3H, APP, ARAP1, ARF3, ARF4, ARF6, ARFGEF2, ARHGAP27, ARHGAP30, ARHGAP35, ARHGEF11, ARHGEF2, ARHGEF3, ARID1A, ARID1B, ARID2, ARID4A, ARID4B, ARID5B, ARL2BP, ARL3, ARL4A, ARL4C, ARL5A, ARL6, ARL6IP1, ARL6IP4, ARL9, ARNT, ARPC2, ARPC5, ARRB2, ARX, ASB11, ASCC1, ASF1B, ASH1L, ASH2L, ASIP, ASXL1, ATF2, ATF4, ATF6, ATF7IP, ATG14, ATG7, ATMIN, ATOH7, ATP2A2, ATP5IF1, ATP5MG, ATXN7, AXIN1, BACH1, BAMBI, BARHL2, BARX2, BAZ1A, BAZ1B, BBS4, BBS5, BBX, BCAS3, BCL10, BCL11A, BCL11B, BCL2, BCL3, BCL6, BCLAF1, BDNF, BDP1, BECN1, BEND6, BEX1, BIRC3, BLZF1, BMAL1, BMI1, BMP15, BMP3, BMP4, BMP5, BMP6, BMP7, BMPR1B, BMPR2, BNC2, BORCS8, BPTF, BRCA1, BRD3, BRD4, BRD7, BRD8, BTAF1, BTC, BTF3L4, BTG2, BTK, BTRC, C1D, C3AR1, C5AR1, CALR, CAMK1, CAMK1D, CAMK2D, CAMK2G, CAMK4, CAND1, CAND2, CAP2, CAPN3, CARF, CARHSP1, CARM1, CASK, CASP8AP2, CAST, CAT, CAV1, CAVIN2, CBL, CBX2, CBX3, CBX5, CCDC59, CCDC89, CCL2, CCL3L1, CCL4, CCL5, CCN2, CCNA1, CCNA2, CCND2, CCND3, CCNDBP1, CCNF, CCNT1, CCPG1, CCR10, CD14, CD19, CD247, CD274, CD34, CD36, CD40, CD5L, CD63, CD74, CD79A, CD80, CD84, CD86, CD8B, CDC34, CDC40, CDC42SE1, CDC5L, CDC73, CDCA7, CDCA7L, CDH1, CDH13, CDK1, CDK13, CDK2, CDK4, CDK5, CDK8, CDK9, CDKN1A, CDKN1B, CDKN2B, CDKN3, CDS1, CEBPA, CEBPG, CEBPZ, CENPF, CENPT, CEP162, CEP290, CERS6, CETN2, CFB, CFD, CFDP1, CFH, CFLAR, CHAF1B, CHCHD2, CHCHD3, CHD1, CHD1L, CHD2, CHD3, CHD4, CHD5, CHD6, CHD7, CHD8, CHEK1, CHEK2, CHORDC1, CHP1, CHUK, CIB1, CIDEA, CIDEC, CIITA, CILP, CIRSR, CITED1, CLDN18, CLP1, CLU, CMIP, CMKLR1, CNBP, CNOT1, CNOT2, CNOT3, CNOT6, CNOT7, CNOT8, CNOT9, COIL, COL1A1, COL1A2, COL3A1, COL4A1, COL4A2, COL7A1, COMMD1, COMMD6, COMMD7, COPS2, COPS3, COPS5, CORO1A, CPE, CPEB3, CPSF3, CPSF7, CRABP1, CREB1, CREB3L2, CREB5, CREBRF, CREBZF, CREG1, CREM, CRK, CRLF3, CRTC2, CRY1, CRY2, CSN3, CSNK2A1, CSNK2A2, CSRP2, CSTF1, CSTF2, CSTF3, CTBP2, CTCF, CTDSP2, CTDSPL, CTNNA1, CTNNB1, CTNNBIP1, CTNND1, CUL1, CUL2, CUL3, CUL4A, CUX1, CX3CR1, CXCL12, CXCL13, CXCL14, CXCR4, CXCR6, CYTH2, CYTH4, DAB2, DACT1, DACT2, DAPK3, DAZAP2, DCAF1, DCK, DCLK1, DCN, DCP1A, DCPS, DCSTAMP, DDC, DDIT3, DDIT4, DDR1, DDR2, DDX1, DDX17, DDX21, DDX39B, DDX3X, DDX54, DEDD, DEK, DFFA, DHX15, DHX38, DHX9, DIS3, DKK3, DLC1, DLL1, DLX2, DLX4, DMAP1, DMTF1, DNAJA3, DNAJC2, DNAJC21, DNM2, DNMBP, DNMT1, DNMT3A, DNMT3B, DNTTIP1, DNTTIP2, DOCK1, DOCK10, DOCK2, DOCK4, DOCK5, DOCK7, DOCK9, DPF2, DRG1, DROSHA, DTX4, DVL2, DYNLL1, DYRK1A, E2F1, E2F3, E2F5, E2F6, E2F7, E2F8, EBF1, ECD, ECSIT, EDA, EDEM2, EDN1, EED, EEF1A1, EEF1AKMT3, EEF1G, EEF2K, EFEMP1, EFNA1, EFNB2, EGF, EGFR, EGLN1, EGLN2, EGLN3, EGR1, EGR3, EHD1, EHD4, EHF, EIF2AK2, EIF2AK3, EIF2B1, EIF2B3, EIF2D, EIF2S1, EIF2S2, EIF3A, EIF3E, EIF3H, EIF3K, EIF4A1, EIF4A2, EIF4A3, EIF4B, EIF4E, EIF4E2, EIF4EBP2, EIF4G1, EIF4G3, ELF1, ELF2, ELF3, ELK4, ELL2, ELL3, ELMO1, ELOC, ELP1, ELP2, ELP4, EMB, EN2, ENC1, ENDOG, ENG, ENPP2, EP300, EP400, EPAS1, EPC1, EPC2, EPHA2, EPHA4, EPO, ERBB2, ERBB3, ERC1, ERCC3, ERCC4, ERCC6, EREG, ERG, ERN1, ESR1, ESRRG, ETF1, ETS1, ETS2, ETV1, ETV3, ETV5, ETV6, ETV7, EVL, EWSR1, EXOSC3, EXOSC9, EYA3, EZH1, EZH2, F10, F2, F2R, F2RL1, F3, F5, F7, F8, FADD, FANCA, FANCD2, FAS, FASLG, FBL, FCGR2B, FEM1B, FEN1, FER, FERMT2, FGD4, FGF1, FGF10, FGF18, FGF2, FGF7, FGF9, FGFR1, FGFR2, FHL1, FHL3, FIP1L1, FLI1, FLT1, FN1, FNIP1, FOSL2, FOXA2, FOXF2, FOXK2, FOXM1, FOXN2, FOXN3, FOXO1, FOXO3, FOXP1, FOXP2, FOXP4, FRZB, FST, FUBP1, FUBP3, FUS, FZD10, FZD4, FZD5, FZD6, G3BP2, GABARAPL2, GABBR1, GABPA, GABPB1, GABPB2, GAL3ST4, GAS6, GAS7, GATA2, GATA3, GATA6, GATAD1, GATAD2A, GBF1, GBP1, GC, GCH1, GCN1, GDF15, GDF9, GEM, GFM2, GHRHR, GKAP1, GLI1, GLO1, GLRX, GMCL1, GMNN, GNA13, GNAI1, GNAI2, GNAI3, GNB5, GNG2, GNPTAB, GPC3, GPI, GPR39, GPR83, GPX3, GRB2, GRB7, GRIP1, GRK3, GRK5, GRPEL1, GSK3B, GSS, GTF2A1, GTF2A2, GTF2E2, GTF2F2, GTF2H1, GTF2H2, GTF2H3, GTF2H4, GTF2I, GTF2IRD1, GTF3C1, GTF3C4, GTSF1, H3C6, HABP4, HACD1, HAT1, HAVCR2, HBEGF, HBP1, HCFC1, HCFC2, HCK, HCLS1, HDAC1, HDAC3, HDAC5, HDAC9, HELLS, HEMK1, HES6, HEY1, HEY2, HHEX, HIC2, HIF1A, HIP1, HIPK1, HIVEP1, HIVEP2, HLTF, HLX, HMBOX1, HMG20A, HMG20B, HMGB1, HMGB2, HMGN1, HMGN3, HMOX1, HNF1B, HNF4G, HNRNPAB, HNRNPD, HNRNPDL, HNRNPK, HNRNPL, HNRNPU, HOMER2, HOMEZ, HOPX, HOXA3, HOXA4, HOXA5, HOXB3, HOXB5, HOXB6, HOXD12, HOXD3, HOXD9, HR, HSBP1, HSD11B1, HSF2, HSPA5, HSPA8, HSPB1, HTATIP2, HTATSF1, HTT, HYAL1, HYAL2, ICAM1, ID2, ID3, ID4, IDE, IER2, IFIH1, IFNGR1, IFNGR2, IFRD1, IFT52, IGBP1, IGF1, IGF1R, IGF2, IGF2BP2, IGF2R, IGFBP4, IGFBP6, IGSF1, IKBKB, IKBKG, IKZF2, IKZF5, IL10, IL12B, IL16, IL17B, IL17RA, IL1A, IL1RAP, IL2, IL5, IL6, IL7, ILF2, ILF3, IMPACT, ING2, ING3, ING4, INHA, INHBA, INPP4A, INPP4B, INPP5B, INPPL1, INSR, INTS11, INTS6, IRAG1, IRAK2, IRAK3, IRF1, IRF2, IRF2BP1, IRF3, IRF6, IRF7, IRF8, IRF9, IRS1, ISG15, ISY1, ITCH, ITGA2, ITGA8, ITGB2, ITGB4, ITGB5, ITPK1, IVNS1ABP, JADE1, JAG1, JAK1, JAK2, JAK3, JARID2, JAZF1, JMJD1C, JUN, JUNB, JUP, KANK1, KAT2B, KAT5, KAT6B, KAT7, KCMF1, KCNIP2, KCNJ5, KCTD1, KDM1A, KDM3A, KDM5B, KDM5C, KDM7A, KDR, KEAP1, KIF13B, KIF7, KIT, KLF1, KLF11, KLF12, KLF13, KLF3, KLF4, KLF5, KLF6, KLF7, KLF8, KLF9, KMT2A, KPNA2, KPNB1, KRAS, L3MBTL2, LAMTOR1, LAMTOR2, LAMTOR3, LAMTOR5, LARP7, LAT2, LCORL, LDB1, LDB2, LEF1, LEP, LEPR, LGALS9, LGR4, LHX1, LHX6, LIMS1, LITAF, LMCD1, LMO1, LMO3, LMO4, LMX1A, LMX1B, LPIN1, LPXN, LRIF1, LRP5, LRP6, LRPPRC, LRRC1, LSR, LTA, LTB, LTF, LUM, LZTFL1, MACROH2A1, MAD2L2, MAFB, MAFF, MAGED1, MALT1, MAML1, MAML2, MANF, MAP2K1, MAP2K4, MAP2K5, MAP2K6, MAP3K1, MAP3K13, MAP3K2, MAP3K7, MAPK12, MAPK13, MAPK14, MAPK9, MAPKAP1, MAPKAPK2, MATR3, MAVS, MAX, MBD1, MBD2, MBD4, MBNL1, MBNL3, MBP, MBTPS1, MBTPS2, MCM10, MCM8, MDFIC, MDM2, ME2, MEAF6, MECP2, MED1, MED12, MED14, MED17, MED19, MED23, MED27, MED28, MED4, MED7, MEF2A, MEF2B, MEF2C, MEIS1, MEN1, MEOX2, MET, METAP2, METTL21A, MFGE8, MFSD11, MIB1, MICAL2, MID1, MID2, MIF, MITF, MKKS, MLF1, MLLT10, MLLT11, MLLT3, MLX, MLXIP, MMP9, MNAT1, MORF4L1, MORF4L2, MPP7, MRPS22, MSC, MSRB2, MT1A, MTA2, MTA3, MTDH, MTERF1, MTERF3, MTF2, MTHFR, MTOR, MTPN, MTRF1, MUC1, MX1, MXD1, MXI1, MYBL2, MYC, MYCBP, MYCL, MYCN, MYD88, MYH11, MYLK, MYNN, MYO6, MYOCD, MYOG, MYSM1, NAA15, NAAA, NAB1, NAMPT, NCBP2, NCF4, NCK2, NCOA1, NCOA2, NCOA4, NCOR2, NDC80, NDP, NEDD4L, NEDD8, NEFL, NELFCD, NELFE, NF2, NFAT5, NFATC1, NFE2, NFE2L2, NFE2L3, NFIA, NFIB, NFIC, NFIL3, NFIX, NFKB1, NFKBIA, NFKBIZ, NFX1, NFXL1, NFYA, NFYB, NFYC, NIPBL, NKRF, NKX2-1, NKX3-1, NLK, NLRC5, NLRP3, NME2, NMI, NOG, NONO, NOP58, NOTCH4, NOX4, NPAS2, NPAS3, NPAT, NPM1, NR1D2, NR1H2, NR1H3, NR1H4, NR1I3, NR2C1, NR2C2, NR2F1, NR2F2, NR3C1, NR4A3, NR5A1, NR6A1, NRBF2, NRBP1, NRP1, NSD1, NSD2, NSMCE3, NT5C2, NTRK3, NUAK1, NUCB2, NUCLEOLIN, NUDT21, NUFIP1, NUP155, NUP42, NUP62, NXF1, OCA2, OGT, OLIG1, OPTN, ORAI1, ORAI3, OSM, OTULIN, OVGP1, P2RX4, P2RY1, P4HTM, PA2G4, PAAF1, PAFAH1B1, PAK4, PAPOLA, PARK7, PARP1, PATZ1, PAXBP1, PBRM1, PBX1, PBX3, PBXIP1, PC, PCBD1, PCBD2, PCBP1, PCF11, PCNA, PDCD4, PDCD6, PDE5A, PDGFC, PDK1, PDK3, PDLIM1, PDLIM3, PDPK1, PECAM1, PEG3, PELI1, PELO, PER2, PEX14, PEX19, PEX2, PEX3, PFDN4, PFKFB4, PGBD1, PGR, PHF12, PHF14, PHF2, PHF20, PHIP, PHTF1, PHTF2, PIAS1, PIAS2, PIK3R2, PIM1, PIN4, PINK1, PIR, PITPNC1, PKD2, PKN2, PLA2G1B, PLA2G7, PLAGL1, PLAUR, PLD2, PLEK, PLEKHG2, PLEKHG5, PLG, PLK1, PMF1, PML, PNRC2, POFUT1, POGZ, POLR1B, POLR1E, POLR2B, POLR2C, POLR2E, POLR2G, POLR2H, POLR2I, POLR2L, POP4, POU2F1, POU6F2, PPARD, PPARG, PPARGC1A, PPBP, PPID, PPM1A, PPM1B, PPP1CA, PPP1R12A, PPP1R13L, PPP1R1A, PPP1R8, PPP2CA, PPP2R1A, PPP2R5B, PPP2R5D, PPP3CA, PPP5C, PPRC1, PRCC, PRDM1, PRDM15, PRDM2, PRDM6, PRDX1, PRDX2, PRDX3, PREB, PRKAA1, PRKAA2, PRKAB1, PRKACA, PRKAR1A, PRKAR2A, PRKAR2B, PRKCB, PRKCE, PRKCH, PRKCQ, PRKCZ, PRKD2, PRKDC, PRKN, PRKRA, PRMT5, PRNP, PROX1, PRPF18, PRPF8, PRRX2, PSEN1, PSEN2, PSIP1, PSMA6, PSMB9, PSMC5, PSMD10, PSMD9, PTCH1, PTEN, PTGER3, PTGES, PTGIS, PTGS2, PTHLH, PTPN1, PTPRK, PTTG1, PTTG1IP, PUM1, PURA, PUS1, PYGO2, RAB11A, RAB17, RAB1A, RAB23, RAB27B, RAB34, RAB35, RAB6A, RAB7B, RABIF, RAD23B, RAE1, RAMP2, RANBP2, RAP1GDS1, RAPGEF2, RAPGEF6, RAPH1, RARG, RASGEF1A, RASGRP2, RASSF2, RASSF4, RASSF5, RB1CC1, RBAK, RBBP7, RBBP8, RBFA, RBFOX2, RBL2, RBM14, RBM15, RBM15B, RBM38, RBM39, RBM8A, RBP1, RBPJ, RBPJL, RC3H2, RCAN1, RCAN3, RCHY1, RCOR1, RCOR3, REL, RELA, RET, RFC1, RFC2, RFC3, RFC4, RFC5, RFFL, RFX1, RFX5, RFX7, RFXAP, RGR, RGS10, RGS5, RHOA, RHOG, RHOU, RIF1, RIGI, RIPK1, RIPK2, RIPK3, RIPK4, RIT1, RLF, RLIM, RNASEL, RND3, RNF10, RNF111, RNF14, RNF19A, RNF2, RNF31, RNF4, RNGTT, ROCK2, ROR2, RPA1, RPA2, RPF1, RPGR, RPL13A, RPL19, RPS19, RPS27A, RPS3, RPS3A, RPS6KA1, RPS6KA3, RPS6KA5, RPSA, RPTOR, RRAGA, RREB1, RRN3, RSF1, RUNX1T1, RUNX2, RWDD3, RXRG, RYBP, S100A10, SAFB2, SAP130, SAP18, SAP30, SAR1B, SART3, SATB1, SAV1, SBF2, SBNO1, SBNO2, SCAF4, SCAF8, SCAP, SCG2, SCG5, SCMH1, SCML1, SCML2, SCP2, SDCBP, SEC14L2, SEMA6A, SERPINE1, SERPINH1, SERTAD2, SET, SETD1A, SETD2, SETD3, SETDB1, SETDB2, SETX, SF1, SF3A3, SF3B1, SF3B5, SFMBT1, SFRP1, SFTPA1, SGK1, SH2B3, SH2D1A, SH3BP5, SH3GL2, SH3KBP1, SHC1, SHH, SIK2, SIN3A, SIRT1, SIRT2, SIRT4, SIRT5, SIRT6, SIRT7, SIX1, SIX4, SKP2, SLAMF1, SLBP, SLC25A33, SLC6A4, SLC9A6, SLF1, SMAD1, SMAD2, SMAD3, SMAD4, SMAD5, SMAD6, SMAD7, SMAD9, SMAP2, SMARCA2, SMARCA4, SMARCA5, SMARCAD1, SMARCB1, SMARCC1, SMARCE1, SMC5, SMC6, SMN1, SMO, SMURF2, SNAPC3, SNAPC5, SNCA, SNF8, SNRPD3, SNW1, SNX6, SOCS4, SOD2, SON, SORBS1, SOX11, SOX17, SOX18, SOX2, SOX6, SP1, SP100, SP110, SP140, SP3, SP4, SPAG5, SPARC, SPEN, SPI1, SPIC, SPOPL, SPP1, SPRED1, SPRY2, SQSTM1, SREBF1, SREBF2, SRF, SRFBP1, SRGAP2, SRGAP3, SRRT, SRSF1, SRSF11, SRSF2, SRSF3, SRSF4, SRSF5, SRSF6, SRSF7, SRSF9, SSBP1, STAR, STAT1, STAT2, STAT3, STAT5A, STAT5B, STAT6, STC1, STIL, STK24, STK4, STMN2, STOX1, STRAP, SUDS3, SUFU, SUMO1, SUPT16H, SUPT4H1, SUPT7L, SUV39H2, SUZ12, SYK, SYNCRIP, TAB1, TAB2, TAB3, TACC1, TACC3, TADA1, TADA2A, TADA3, TAF10, TAF11, TAF13, TAF15, TAF1A, TAF1B, TAF1D, TAF2, TAF3, TAF4, TAF4B, TAF5, TAF5L, TAF7, TAF8, TAF9, TAF9B, TARBP1, TARDBP, TAX1BP1, TBK1, TBL1X, TBL1XR1, TBP, TBPL1, TBX10, TBX2, TBX3, TBX5, TCEA3, TCEAL4, TCEAL8, TCEANC, TCEANC2, TCERG1, TCF15, TCF21, TCF25, TCF4, TCF7, TCF7L1, TCF7L2, TCHP, TDP1, TEAD1, TEAD3, TEAD4, TEC, TEK, TENM1, TERF1, TERF2, TEX264, TFAM, TFB2M, TFDP1, TFDP2, TFE3, TFEC, TFF2, TFIP11, TFPI, TGFA, TGFB1, TGFB2, TGFB3, TGFBR1, TGFBR2, TGFBR3, TGFBRAP1, TGIF1, THAP1, THAP11, THAP12, THAP4, THAP5, THAP6, THAP9, THBS1, THOC5, THRA, THRB, THRSP, THY1, TIAL1, TIAM1, TICAM1, TIE1, TINF2, TIPARP, TKT, TLE4, TLK1, TLK2, TLR2, TLR3, TLR4, TLR9, TMEM119, TMF1, TNC, TNF, TNFAIP3, TNFAIP6, TNFRSF1A, TNFRSF1B, TNFSF10, TNFSF12, TNFSF13, TNFSF13B, TNIP1, TNPO1, TOE1, TOP1, TOP2A, TOP2B, TOX, TOX4, TP53, TP53INP2, TPBG, TPR, TPT1, TRAF3, TRAF4, TRAF6, TRAM1, TRAPPC2, TREM1, TRERF1, TRIB2, TRIM13, TRIM14, TRIM24, TRIM25, TRIM26, TRIM27, TRIM31, TRIM32, TRIM33, TRIM37, TRIM38, TRIM52, TRIM63, TRIM8, TRIP11, TRNP1, TRPC4AP, TRPS1, TRRAP, TSC22D1, TSC22D3, TSC22D4, TSHZ1, TSHZ2, TSPO, TTF1, TTF2, TTLL5, TUT4, TUT7, TWIST1, TWIST2, TXK, TXLNG, TXN, TXNIP, TXNL1, TXNRD1, U2AF1L4, UBA1, UBA2, UBA52, UBB, UBC, UBE2D2, UBE2D3, UBE2I, UBE2N, UBE2V1, UBE3A, UBP1, UBR5, UCHL5, UFL1, UHRF1, UIMC1, UNKL, UPF3B, URI1, USF2, USF3, USP19, USP28, USP7, USP9X, UTP4, VAV1, VAV3, VBP1, VCAM1, VDR, VEGFA, VHL, VPS36, VPS72, VWF, WAC, WDFY2, WDHD1, WDR5, WIF1, WIZ, WNT10B, WNT2, WNT2B, WNT5A, WNT7A, WT1, WWP1, WWTR1, XBP1, XPA, XPO1, XRCC5, XRCC6, YBX1, YBX3, YEATS4, YWHAB, YWHAG, YWHAH, YWHAQ, YWHAZ, YY1, ZBED4, ZBP1, ZBTB1, ZBTB10, ZBTB11, ZBTB2, ZBTB20, ZBTB22, ZBTB26, ZBTB32, ZBTB38, ZBTB40, ZBTB44, ZBTB8A, ZBTB9, ZC3H11A, ZC3H15, ZDHHC16, ZEB2, ZFHX4, ZFP2, ZFP3, ZFP36L1, ZFP37, ZFP62, ZFP64, ZFP69B, ZFP91, ZFX, ZFYVE26, ZHX1, ZKSCAN1, ZKSCAN5, ZMAT2, ZMAT3, ZMYM2, ZMYM5, ZMYND8, ZNF114, ZNF12, ZNF143, ZNF146, ZNF148, ZNF174, ZNF175, ZNF181, ZNF182, ZNF189, ZNF197, ZNF202, ZNF207, ZNF217, ZNF219, ZNF235, ZNF239, ZNF24, ZNF250, ZNF256, ZNF268, ZNF275, ZNF277, ZNF280B, ZNF280D, ZNF281, ZNF283, ZNF286A, ZNF287, ZNF292, ZNF300, ZNF318, ZNF319, ZNF32, ZNF329, ZNF34, ZNF346, ZNF354A, ZNF382, ZNF383, ZNF385B, ZNF385D, ZNF395, ZNF397, ZNF398, ZNF432, ZNF436, ZNF445, ZNF45, ZNF451, ZNF467, ZNF473, ZNF474, ZNF484, ZNF496, ZNF503, ZNF507, ZNF510, ZNF512, ZNF513, ZNF514, ZNF526, ZNF527, ZNF558, ZNF565, ZNF566, ZNF567, ZNF568, ZNF574, ZNF577, ZNF580, ZNF582, ZNF585A, ZNF596, ZNF608, ZNF613, ZNF622, ZNF624, ZNF629, ZNF639, ZNF641, ZNF652, ZNF655, ZNF667, ZNF668, ZNF672, ZNF692, ZNF7, ZNF703, ZNF711, ZNF746, ZNF768, ZNF774, ZNF786, ZNF789, ZNF79, ZNF792, ZNF830, ZNF835, ZNF839, ZNFX1, ZNHIT6, ZRANB2, ZSCAN21, ZSCAN29, ZSCAN31, ZSCAN4, ZXDB, ZZZ3

Column: pone.0168161.s004.xlsx-Sheet1-Unnamed_1
Caption: may be responsible for the adaptation of Tibetan pigs to high altitude (S1 and **S4**)  Differential expression genes and differential PIF.(XLSX)  Click here for additional data file
Genes (1263): A1BG, A2M, AAGAB, AAK1, AAR2, AARD, ABCA1, ABCC5, ABCG2, ABHD6, ABLIM1, ACE, ACER3, ACKR4, ACOT13, ACOT4, ACSL1, ACTB, ACVR1, ADA2, ADAM10, ADAM19, ADAM28, ADAMTS1, ADAMTS14, ADAMTS19, ADAMTS2, ADARB1, ADCK5, ADGRE1, ADGRF1, ADGRL2, ADH1C, ADIPOR1, ADIPOR2, ADSL, ADSS1, AEN, AGBL5, AGMAT, AGPAT3, AGPAT5, AGR2, AHDC1, AICDA, AKR1A1, AKR1E2, ALB, ALDH18A1, ALDH1A1, ALDH3A2, ALDOB, ALG13, ALG2, ALG5, ALKBH2, ALMS1, ALOX12, AMBN, AMBP, AMFR, AMOTL1, ANAPC16, ANK3, ANKH, ANKRD1, ANKRD12, ANKRD17, ANKRD29, ANOS1, ANXA13, ANXA3, ANXA8, AOAH, AOC1, AP1S3, AP2M1, AP3D1, AP3S2, AP5Z1, APC, APCS, APLP1, APOA4, APOBEC3F, APOC3, APOH, APP, APTX, AQP11, ARFGAP3, ARGLU1, ARHGAP24, ARHGAP31, ARHGAP35, ARHGEF11, ARHGEF19, ARHGEF2, ARID1B, ARIH2, ARL6, ARPC2, ARPIN, ARV1, ASAH1, ASAP1, ASB3, ASCC3, ATE1, ATG3, ATG7, ATP10A, ATP1A1, ATP2C2, ATP6V1D, ATP6V1E2, ATP8A1, ATP8B1, ATP9A, ATPAF1, ATXN3, ATXN7, AVIL, B3GALT4, B3GAT3, B3GLCT, B4GALNT2, B4GALT5, BABAM2, BACE2, BAG3, BAIAP2, BAX, BAZ1A, BCAP31, BCAS2, BCL2L14, BET1L, BLCAP, BLNK, BLTP3B, BLVRA, BMP3, BMP7, BORCS8, BPIFA1, BPIFB2, BRAF, BRD3, BRD4, BTBD9, BTG1, C1QC, C4BPB, C8A, C8G, CA1, CA13, CA8, CABLES1, CACNB2, CACUL1, CACYBP, CALCRL, CALD1, CALM1, CAMK2G, CAMK4, CANX, CAPN1, CAPN3, CARHSP1, CASK, CASP10, CAT, CBX2, CBY1, CCDC112, CCDC175, CCDC61, CCDC88A, CCL21, CCL24, CCL5, CCND2, CCND3, CCNQ, CCS, CCT2, CD163, CD244, CD247, CD2BP2, CD36, CD3G, CD44, CD47, CD5, CD58, CD79A, CD83, CDC14A, CDC40, CDC5L, CDH10, CDH5, CDIPT, CDK16, CDK6, CDKN2B, CEBPA, CEBPG, CENPB, CENPF, CEP19, CEP41, CERT1, CES1, CFLAR, CHCHD7, CHD2, CHD5, CHD6, CHIT1, CHM, CHMP4C, CHODL, CHRM1, CHST11, CHST15, CHST3, CHST7, CIBAR2, CKM, CLCA1, CLDN10, CLDN11, CLEC12B, CLEC2B, CLEC5A, CLGN, CLIC2, CLIC5, CLK1, CLN3, CLP1, CLTA, CMPK1, CNOT2, CNOT6L, CNOT8, CNRIP1, COA7, COIL, COL1A2, COL3A1, COL4A2, COL5A1, COL5A2, COL6A1, COLEC11, COMMD3, COMMD6, COPA, COPS4, COXFA4L2, CPEB4, CPM, CPSF3, CPSF6, CPXM2, CR2, CRABP1, CREB5, CREBZF, CREG1, CREM, CRISP3, CRP, CRTAC1, CRY2, CRYBA4, CRYZL1, CSNK1G3, CSNK2A1, CSNK2A2, CSPP1, CTDSPL, CTNNA3, CTNNB1, CTNND1, CTSB, CTSC, CTSK, CTSL, CTTN, CUL3, CUL5, CUX1, CXCL13, CXCL14, CXCL16, CXCL2, CXCL9, CYB561, CYP1A1, CYP20A1, CYP24A1, CYP2E1, CYP2R1, CYP4B1, CYP7A1, CYP7B1, CYRIA, DAAM2, DAD1, DCAF4, DCAF7, DCHS1, DCK, DCN, DCTD, DDX39B, DDX54, DECR2, DENND4C, DGAT1, DGKE, DHFR, DHX35, DHX38, DHX9, DKK2, DLG1, DLL1, DMAP1, DMBT1, DMKN, DNAJB1, DNAJC1, DNASE2, DNMT3B, DOCK2, DOCK4, DOCK8, DOLK, DPEP2, DPYD, DRAM2, DTD1, DTD2, DTNBP1, DTX4, DUOX2, DUSP11, DYRK1A, DZANK1, EBF1, EDN1, EFEMP1, EFS, EGFLAM, EGLN3, EIF1B, EIF2D, EIF2S1, EIF4E, EIF4G2, EIF4G3, EIF4H, ELAPOR2, ELF3, ELL3, ELMO1, ELP4, EMG1, ENDOG, ENPP1, ENPP6, ENTPD1, EOGT, EPAS1, EPDR1, EPHA2, EPHA4, EPM2A, EPS15, EREG, ETS1, EXD2, EXOC8, EXOSC5, EXT1, EXTL2, EYA3, EZH1, F2R, F2RL2, FABP7, FAHD1, FAM107A, FAM117B, FAM124B, FAM161B, FAM181A, FAM193A, FAM219B, FAM32A, FAM81B, FARS2, FASTKD4, FBF1, FBXO28, FBXO44, FBXO6, FBXO7, FBXW10B, FCGR1A, FCN1, FEM1B, FGB, FGF18, FGF7, FGFR2, FGG, FGL1, FGL2, FKBP10, FKBP5, FKBP9, FLI1, FN1, FNDC1, FNTB, FOSL2, FOXF2, FOXK2, FOXN3, FOXO1, FOXO3, FOXP1, FOXRED2, FREM2, FST, FUBP3, FXYD2, FYN, FZR1, GABRP, GAL3ST4, GALNT1, GALNT16, GALNT7, GAS6, GATA3, GATAD1, GBA1, GC, GCNT1, GCSAM, GFM1, GINS1, GJC2, GLUL, GMDS, GMPR, GNA13, GNAQ, GNAS, GNG2, GPR183, GPR34, GPR39, GPRASP2, GPRC5B, GPRIN3, GPT2, GPX3, GPX7, GRB10, GRK4, GRK5, GRPEL2, GSS, GSTA2, GSTZ1, GTF2A1, GTF3C4, GTSF1, GUSB, GZMA, GZMB, H2BC5, H3C6, HACD4, HAL, HAUS2, HCK, HCST, HEATR5A, HELZ, HENMT1, HHAT, HK1, HLCS, HLX, HMMR, HMOX1, HMOX2, HNF4A, HNRNPH1, HNRNPH3, HOXA3, HOXA4, HPGD, HPS1, HPS4, HPS6, HPX, HRH1, HSD11B2, HSD17B14, HSD17B2, HSD17B7, HSDL2, HSP90AA1, HSPA1A, HSPA1B, HSPD1, HSPH1, HTT, HYAL2, HYAL3, IARS2, IBSP, ICOS, ID2, ID4, IDH1, IDO1, IFI44L, IFIH1, IFIT1, IFNE, IGF2, IGFALS, IGFBP2, IGSF5, IL17RC, IL17RD, IL1R2, IL27, IL4R, IL6ST, ING2, INPP4B, INTS13, IQCB1, IREB2, IRF2, IRF7, IRF9, ISG15, ITCH, ITGB4, ITIH1, ITK, IVNS1ABP, JAG1, JMJD1C, JMJD4, JUP, KATNBL1, KBTBD4, KCNE3, KCNIP1, KCNJ8, KCTD14, KDM1A, KDM3A, KDM6A, KDR, KEL, KHDC4, KIAA1958, KIAA2013, KIF13B, KIF16B, KIF1C, KIF26B, KIF5B, KIT, KLF3, KLF5, KLF9, KLHDC3, KLHL2, KLHL3, KLRB1, KNG1, KSR2, L3MBTL3, LAG3, LAMB1, LAMTOR5, LAYN, LCP2, LDLRAP1, LECT2, LEF1, LENG8, LGR4, LIN52, LIPE, LMO4, LNPEP, LONP2, LPIN1, LRP2, LRRC18, LRRC3B, LRRC40, LRRC8D, LRRK2, LSAMP, LSM1, LSM6, LTF, LUC7L3, LUM, LUZP1, LY6G5B, LY86, LYPD6, MACROH2A1, MADCAM1, MAGOHB, MALT1, MAML1, MAML2, MAN1C1, MAN2A1, MAP2K4, MAP3K8, MAPDA, MARCHF1, MARCHF6, MARCKS, MARVELD2, MAST4, MAT2A, MATN1, MBIP, MBP, MCAM, MCAT, MCM3, MCM5, MCOLN3, MCUR1, MDM2, MECR, MED19, MED27, MEF2A, MEF2C, METTL6, MFF, MFGE8, MFSD11, MGMT, MIB1, MLC1, MLF1, MLX, MLXIP, MMD, MMP16, MMP7, MMP9, MOCS3, MPDZ, MRAP2, MRPL17, MRPL18, MRPL32, MRPS22, MRPS24, MRPS9, MS4A1, MSRB1, MSS51, MTAP, MTCP1, MTHFR, MTMR1, MTMR3, MTMR7, MTPAP, MTR, MTRF1, MTX1, MUL1, MVB12B, MVK, MX1, MX2, MXRA7, MYBPC1, MYCBP, MYH11, MYL1, MYO18A, MYO1F, MYO9A, MYOC, MYOZ3, MZT1, NAGA, NAGS, NANP, NARF, NARS2, NASP, NCALD, NCBP2, NCF2, NCF4, NCKAP1, NCKAP5L, NCOA2, NDEL1, NDUFA5, NDUFS6, NECTIN3, NEK7, NES, NEURL1, NEXN, NFE2, NFIC, NFKB1, NFKBIZ, NFX1, NGLY1, NHEJ1, NIP7, NIPBL, NISCH, NKG7, NKTR, NLK, NME9, NMT1, NOG, NOP56, NOP58, NOS3, NPAT, NPEPL1, NPFF, NPHP1, NPL, NPPB, NR2C2, NR2F2, NR3C1, NRAP, NRBP1, NREP, NRP1, NSD3, NSL1, NSRP1, NUDT15, NUDT2, NUP93, NYNRIN, OAS1, OAS2, OCLN, OGT, OLFM1, OPA1, ORM1, OSBPL10, OSBPL3, OSM, OST4, OXCT1, OXR1, P3H2, P3H4, P4HA2, PACSIN3, PAFAH1B1, PAICS, PAIP1, PAK1, PAM, PANK2, PAPOLA, PARL, PBRM1, PBX1, PBXIP1, PC, PCBP2, PCDH7, PCF11, PDE9A, PDHA1, PDIA6, PDIK1L, PDK2, PDK4, PEG10, PELI2, PEMT, PEX14, PEX6, PFDN4, PGLYRP1, PGM1, PHAF1, PHF11, PHF20L1, PHGDH, PHKB, PIAS1, PICALM, PIGS, PIK3AP1, PIK3CD, PIK3CG, PKD2, PKN1, PKN2, PLA2G1B, PLAGL1, PLAT, PLAUR, PLCB4, PLCG2, PLEKHA3, PLEKHG5, PLEKHH1, PLK2, PLPP1, PLTP, PMFBP1, PNISR, PNN, PNO1, PNPLA2, POLM, POLR2M, POLR3A, POLR3C, POMGNT1, PON2, POP4, PPBP, PPIL2, PPM1B, PPP1R3C, PPP2R2A, PPP2R5A, PPP3CA, PPP6C, PRDM1, PRDM6, PRDX4, PRDX5, PREB, PRKCB, PRKCE, PRKCQ, PRKD3, PRMT5, PROM1, PRP4K, PRPF39, PRPSAP1, PRRC2C, PRXL2B, PSAP, PSAT1, PSEN1, PSMA3, PSMB9, PTAR1, PTEN, PTGFR, PTGS2, PTK7, PTPDC1, PTPN1, PTPN21, PTPRA, PTPRE, PTPRK, QDPR, QSER1, RAB10, RAB35, RAB3B, RAB8B, RAB9A, RAD51AP1, RAD51C, RAD51D, RAP1A, RAPGEF2, RAPGEF6, RASGEF1B, RASGRP3, RASSF4, RASSF8, RB1CC1, RBFA, RBM18, RBM25, RBM48, RBM4B, RBM5, RBMS1, RCAN1, RCAN3, RCN1, REL, RETN, RFC2, RFX1, RFXAP, RGS2, RGS5, RHBDL2, RHEB, RHOG, RHOH, RHOQ, RMDN1, RNASE10, RND3, RNF138, RNF14, RNF144B, RNF7, ROBO2, RPAP3, RPL11, RPL7L1, RPRD1A, RPS16, RPS27L, RPS3, RPS6KB1, RRAGD, RRP36, RTN3, RTP3, RUFY3, RWDD4, S100A10, S100A11, S100A16, SAAL1, SAMD4A, SAP130, SAP18, SATB1, SBF2, SCARB2, SCD, SCD5, SCG2, SCNN1G, SCRN3, SDC2, SDR16C5, SDS, SEC22A, SEC23A, SEC24A, SEC31A, SECISBP2L, SELENOK, SELL, SEPTIN1, SEPTIN10, SEPTIN11, SEPTIN5, SEPTIN6, SERPINB11, SERPINE1, SERPINI1, SERTAD3, SERTAD4, SESN3, SETD3, SETDB2, SETX, SF1, SF3B1, SFMBT1, SFRP4, SFXN4, SGCG, SGIP1, SGMS1, SGSM1, SH3GLB1, SHE, SHISAL1, SIDT1, SIK2, SIRPA, SIRT2, SKA2, SKP2, SLC11A1, SLC15A2, SLC22A5, SLC25A1, SLC25A13, SLC25A37, SLC25A6, SLC27A1, SLC34A2, SLC35A1, SLC35H1, SLC38A9, SLC39A8, SLC44A1, SLC44A4, SLC46A3, SLC52A2, SLC60A1, SLC6A1, SLC6A4, SLC7A2, SLCO2B1, SLCO3A1, SLFN11, SLU7, SLX4, SMAD6, SMARCA2, SMG8, SMPX, SMS, SMURF1, SNX5, SOCS2, SOCS5, SORBS1, SORBS2, SOX17, SOX18, SP100, SPA17, SPAST, SPATA6L, SPC25, SPEF2, SPP1, SPRY2, SQSTM1, SRM, SRPK3, SRPX2, SRSF1, SRSF5, SRSF6, SRSF7, ST3GAL5, ST3GAL6, ST6GALNAC4, STAMBPL1, STARD10, STK39, STMN2, STRN, STT3A, STT3B, STX16, STX2, STX7, STXBP5, STXBP6, SUPT4H1, SUSD3, SYCP2, SYNE1, SYNGR1, TACC1, TAF2, TAF3, TAF9B, TAGLN, TAPBP, TATDN3, TBC1D12, TBC1D22A, TBC1D9B, TBCCD1, TBL1XR1, TBP, TBX20, TBX5, TBXA2R, TCF4, TCF7L2, TCHP, TCP11L1, TCP11L2, TDRD1, TEAD1, TECPR2, TEK, TEX9, TF, TFB2M, TFG, TGFBR2, THBS1, THTPA, THUMPD1, TIAM1, TIGAR, TIMP3, TIPARP, TJP2, TLE4, TLK1, TLR3, TMA16, TMBIM6, TMCC1, TMED1, TMEM106A, TMEM106B, TMEM45B, TMEM47, TMEM59L, TMOD3, TMSB15A, TMSB15B, TNFRSF1B, TNFRSF21, TNK2, TNNI3, TNNT1, TNP2, TOP2B, TOX, TPBG, TPD52, TPM2, TPR, TPRA1, TPRG1L, TRA2A, TRA2B, TRAF6, TRAFD1, TRAK1, TRIM38, TRIM4, TRIM55, TRIM63, TRIT1, TRMT11, TRNP1, TRPM7, TRPT1, TRPV2, TSHZ2, TSPAN1, TSTD2, TTC14, TTC5, TTL, TTLL5, TTR, TUBA8, TUBB, TUT4, TUT7, TXLNG, TXNDC15, TXNDC17, TYR, UBE2D2, UBE2V1, UBL7, UBR2, UCK2, UGT1A6, UGT2A1, UHRF1, UROS, USP30, USP47, UTP14A, UTP18, VBP1, VEGFC, VMP1, VPREB3, VPS39, VPS53, VPS72, VSIG2, WASF2, WIF1, WNT2, WNT2B, WNT5B, WRAP53, WWP1, XAF1, XDH, XKR8, YARS1, YBEY, YDJC, YJU2, YPEL1, YWHAZ, ZBTB2, ZBTB40, ZC3H13, ZC3H7A, ZCRB1, ZDHHC17, ZDHHC5, ZER1, ZFP62, ZMIZ1, ZNF189, ZNF235, ZNF25, ZNF283, ZNF286A, ZNF34, ZNF397, ZNF436, ZNF503, ZNF526, ZNF574, ZNF577, ZNF582, ZNF608, ZNF622, ZNF639, ZNF711, ZNF777, ZNF786, ZNF79, ZSCAN21, ZSCAN31
